Paper: PMC6685209
Source: Rummagene, which extracts columns of genes from supplementary tables. Genes are given as human symbols even where the study used another organism, and not in the table's order.

Column: Supp_Data4.xlsx-Zf_S1500-Unnamed_3
Caption: Methods “Building the Zf S1500+ Gene Set” section, the final Zf S1500+ gene set (**Supplementary Data S4**)  Supplemental data
Genes (2130): RALGDS, ERBB2, PIK3R4, TRIB1, LSM5, STAT1, IL7R, TRIP13, SNAP25, PHKA1, TAF9, MAP2, PSMD8, SRSF1, TIMP2, CYBB, TFAP2A, GTPBP8, PPARA, NR5A1, AP2B1, SASH3, MAPK14, HSPA4, CTNNB1, ADRB2, POLB, MTR, HOXB2, TTK, UBE2Q2, PEBP1, SMARCC1, NRCAM, CHRNB2, CSF1R, MED21, ESR1, FSD1, IL4, MEST, ALAS1, COA6, HS6ST2, IFRD2, C6orf62, JMJD6, PHOSPHO1, TATDN2, ATF4, FSTL1, GFOD1, CCNA2, TAF7, COPB2, DPH2, ARSG, SNX7, DBF4, EZH2, FOXA1, HELLS, TENT4A, ATAD5, ASPN, FCER1G, GHR, MTNR1A, NFATC3, NMT1, LGMN, MRPL15, CKS2, NFE2L2, MSH6, FYN, CGA, BCAS2, SGK2, TFAM, SMARCA5, RIPK1, FBL, GABARAPL1, SRSF10, MARCKS, LAMA2, NGRN, CLTB, PFKL, DRD2, PLN, MCM7, STAP2, ENO2, RPL8, IKBKG, IL2RG, TES, CANT1, EOMES, TUBB2B, NET1, MAT2A, CYTH1, PPIE, NOTCH1, DDIT4, RNPS1, COL12A1, CSNK1E, SLC25A46, SLC51A, RNPC3, SKA1, TP53BP2, EIF4EBP1, CNPY3, GLOD4, RAB1A, ATP1A2, ADIPOQ, FGF21, NR0B1, EIF1AX, CDK4, COL4A1, MAFF, CCT7, TMCO1, TSPAN4, SLC2A5, NUDT5, FANCI, CRTAM, RB1, ATP11C, GABRB3, THBD, AXIN1, PHKB, CEBPZ, SAMHD1, DTL, CSF2RB, RBBP5, CD27, BLTP2, C3, HTR6, CEBPD, FGF17, ABCC3, S100B, NCF4, SULF1, PCMT1, RBM47, ACE2, RPA1, TPRKB, PRSS2, RPL13A, ABCC2, FBXO5, PDHX, PPP2CA, CAV1, LRRFIP2, KIF5C, CENPK, B4GAT1, CIB1, ARHGAP45, ARHGEF2, PRKAG1, PWP1, B4GALT1, EXO1, PSMD2, PIK3R1, STAR, COL11A1, G6PD, HMOX1, RRM2, OSTC, NUDT21, CREG1, CHIC2, FKBP14, ICE1, GRIN2A, FOXJ3, PKIG, AVP, CETN3, LHB, AK3, KLF5, VIM, FGB, PEX11A, SUCLA2, SLC39A4, PDE4C, P4HTM, MTFR1, SP110, KCNQ3, FLRT2, TCTA, IFI27, PPIC, MND1, UBA3, KIF20A, SLC35B1, NOC3L, CFH, ICMT, EPHX2, EIF2B1, CD40, KIF4A, OPHN1, ABCB6, CAV2, SENP6, CDA, NOS2, ARNT, MRPL19, HPN, RAB4A, HCLS1, CD44, FGF7, NUP37, IL1B, ADGRG1, FNDC4, PLCB3, PYGL, ESRP2, GAA, GPR183, WT1, GNB3, BNIP3, ILF2, TLK2, LGALS8, FABP4, CCDC92, GMPR2, PCBD1, SORBS3, AHR, CHMP4C, PRR15L, LIPA, F2R, CLDN3, CDKN1A, FPGS, TRAM1, TM2D2, GXYLT1, SLC25A4, UFM1, DNM1L, GDI2, RPP40, ATG3, DMTF1, DYNLT3, SIRT3, CTPS1, HLA-B, GET1, TNFSF13, MYC, PLEKHM1, MBNL2, MRPS23, G0S2, DDX10, GSTZ1, RNF167, NPEPL1, CALCOCO1, RBM15B, RPL15, EXOSC5, SDHB, CIDEC, SLA, RAC1, TMEM185A, SLC6A19, HEXA, OIP5, HCST, RPL9, TGFB3, GMNN, ANO10, CHST11, NUP107, KIF11, NDRG1, ZWILCH, UBE2V2, SUMO1, CIAO2B, GLRX, AHSA1, EMG1, ALDH9A1, VPS72, PDCD6IP, PFAS, JKAMP, WDR43, DDR1, GSR, TXNDC9, TTC4, BIRC6, UBE3C, TIMELESS, TMEM97, IRS1, RASSF1, SLC25A5, EPN2, TESK1, CRELD2, OLFML2B, ABL1, TXNRD2, RPS6, ECSCR, TIAM1, SOCS1, PRC1, TMPPE, TMED10, APLN, SCYL3, GRIN2B, CTSS, OAZ1, CTTN, RPL36, COXFA4, ENDOG, NR3C1, ATAD2, IGHMBP2, SKIC2, MYLK, TACC3, DHFR, VWF, FZD10, IRF8, CNKSR3, GPX4, NRIP1, XKR4, NDUFB3, PCDHA6, INPP4B, PLK1, SPEN, MBTPS1, ACE, KIF13A, MAPK13, PIK3AP1, PIGF, IGF2R, POLR2I, ASAH1, SLC75A1, POP4, ASPM, TMEM128, YIPF5, DHCR7, PUF60, THY1, H1-0, RPL4, MAPKAPK2, HOXA10, CANX, RECQL, TIMM23B, SYNE2, HNRNPF, BAX, PGM3, COIL, NCK1, COL1A1, BPHL, NUP93, CRY1, TNFRSF1B, SNRPD3, TXNDC5, LSR, HES1, ORC6, PPOX, ACAA1, CAVIN2, WDTC1, HSP90AA1, DDB2, ZNF395, GNPDA1, GBP5, CTCF, MEF2C, MLEC, CLDN5, BCL2L1, MPDZ, CASC3, DPM2, RBM34, PSMD3, GNAS, RNASEH2A, E2F8, PAFAH1B3, BCL2, XPO7, RPA2, CLIC4, NUP85, PIK3CA, CLDN7, RNF19B, RAD50, STRBP, MSMO1, GRIK4, HOXD4, FN1, ESPL1, NFKBIB, XAF1, KCNQ2, CFL2, MFAP5, ITGAL, ATP5MK, SKIC8, MAPKAPK3, PPARD, EPHX1, DHRS7, DUSP1, SSB, HMGCR, ACTN2, B2M, IDH3A, HMG20B, MRPL40, CHUK, PTTG1, CNN1, EMX2, C5, PRMT5, KEAP1, RABGGTB, LCP1, KCTD5, COG2, MTPN, SEL1L, KDM5A, ELOVL2, USH1C, VGLL4, FOXM1, FIG4, CDCA4, COQ8A, AARS1, MORF4L1, CMPK2, COL8A2, SLC18A2, DLX5, NLRX1, SMC2, HTRA1, RPL3, TRAPPC3, MYL9, PTK2, FIRRM, MRPL53, ESRP1, TRIAP1, CHERP, NEIL3, CHRNA2, NAA20, SRP9, MMP9, ACTL6A, BAG3, SLC35A3, C1RL, RRM1, FBXO22, RTN4IP1, YWHAB, CAMSAP2, IRAG1, TMX1, MAGI1, COL1A2, ME2, IFI44, MCM10, GABRA2, STAT4, ECD, GNAQ, CYB561, NIPSNAP3A, ABCC5, USP1, SGCB, PTPRC, PSMB8, CCT6A, MMADHC, CCNH, COPS7A, MYB, TRUB2, PPARGC1A, NRAS, PRCP, CPNE3, VAMP7, TLR8, WFS1, FAIM, RAB31, UBE2C, CBLB, COPS5, PTPN6, TEX10, VAV3, CIAO2A, PCDH8, CDK5, WASF3, DIPK1A, BNC2, PTGFR, DES, CCDC85B, IDO1, CCNA1, WIPF2, CASP10, DEPDC1B, EGFR, CDC26, FOSL1, TP53I3, DCTD, HACD3, HGF, CA2, SMC3, IDE, NR2F2, DLAT, GLUL, CERK, MBNL1, PUS1, GABBR1, ACSL5, SLC16A7, LRPAP1, TIMMDC1, SPOPL, HNF1A, BOD1, LAGE3, ZAP70, HSPB1, RPS27A, TRIM13, GRM4, GAPDH, RPL19, MNAT1, MYO18A, SLC44A4, CEP57, SPTAN1, RFC3, HP, PRKCQ, PSMD9, APOE, SNRPG, PINK1, NFKBIE, CDK7, NFKBIA, STIMATE, ALDOC, ATF6, DDR2, RAN, BMP4, CISD1, MKI67, SLC5A6, ATP2C1, DNMT1, KIAA0753, SLC47A1, GPS1, HAT1, HSPA8, DDC, PACSIN3, MAP7, NIPSNAP1, PIK3R3, GDNF, ETFB, BECN1, BIRC2, TIMM22, CCDC80, CCR7, ATP6V0B, LSM6, ZDHHC6, PRKDC, CDK2, RAD51C, DDIT3, FPR1, MPI, NOLC1, VPS28, ZMYM2, TRIB3, MTA1, NCAPH, C3AR1, GIMAP7, SGPP1, PTBP2, RAP1GAP, GNAI1, RPL26, SLC26A2, GPX1, MCM2, GJD4, RFC4, SLC26A3, ABCC1, RPL24, KRT18, TP53BP1, CHAC2, MTNR1B, B3GNT2, L1CAM, RMI1, SEC62, CCND3, MLIP, OPN3, TAP1, TNIP1, SH3GLB1, ELP1, MRPS16, EP300, DNAJB6, CSF3R, GGT1, HTATSF1, RWDD4, CASR, HSD17B8, HYOU1, F2, DENND2D, BAMBI, MDM2, BCAT1, EXOSC8, APP, ST3GAL1, KLHL9, KCNK1, UBB, EPN3, GDF9, RPL6, SOS1, CTSD, BCL7B, RRP12, TXNL4B, DFFA, BNIP3L, KCNK9, DSP, PSAP, ST7, HHIP, C2CD5, NOSIP, H1-2, ID1, GNAI3, RFC5, MPZL1, RAD21, TCERG1, E2F7, CHMP6, IKBKB, G3BP1, ITGAE, HOOK2, RPS5, MICALL1, CNPY2, PSMC6, SEPTIN10, CDKN2A, FGFR2, CSNK2A2, PRKAA1, DLD, FRS2, BACE2, LRP10, ATP6V0E1, PDHB, XPNPEP1, RPAP3, EDEM1, RFNG, RAD51AP1, SLC7A11, ZBTB41, SLC25A13, PUS7, IL6, WDR7, DERA, GINS1, PPP2R5E, CD4, ACSL1, KDM5B, RHOV, RSAD2, ABCC4, ATP5F1C, CRYAB, RPS4Y1, EEF1B2, APEX1, ZNF451, SFRP2, NRP1, OST4, CDKN1B, NOP56, TOP2A, CCNC, VBP1, SLC2A6, AURKB, STEAP4, PRL, MTHFD1, FGFR4, EVL, ITPKC, TXLNA, POLG2, TOPORS, UBE3B, HSPE1, HTR1B, DNA2, PSMG1, SLC6A3, NCAPG2, ISG20, CTSL, ARID4B, VTN, TM9SF2, SLC1A4, NUCB2, ACADM, ANK1, GUCY1B1, NUS1, CEBPB, FURIN, NAA50, ALDOA, KLF6, USP9Y, PLEKHJ1, AKR7A2, XIAP, SOD1, TYMS, CRYZ, SLC5A5, NPRL2, XRCC5, AATF, TUBB6, SELE, PRR5, PSME2, ORMDL3, GNA15, TSG101, NUSAP1, RPL36A-HNRNPH2, ETFA, CNDP2, CDK19, CASP7, YKT6, ENOSF1, H3C10, SLC39A10, MOB1A, OXCT1, USP18, MAPK3, MAD2L1, SOX4, ANKRD10, CDK1, EIF4B, EEF2, APPBP2, IL4R, CDH5, HDAC2, CCND2, CD8A, HOXA9, GSK3B, DFFB, SMC4, ADH5, EIF2S1, MMP8, SMIM15, NR1I2, F5, ACADVL, DHDDS, STMN1, ANLN, ALAS2, ACLY, SLC4A1, UEVLD, KDELR2, DMAC2L, ALPP, FOXO4, PRPF4, ID2, GINS3, CREB1, DNAJC15, F3, FKBP4, TSPAN6, PDGFA, FOXO3, PRELID3B, FKBP1A, TRPC6, CDT1, RPL28, RAI14, ARL4C, POLR2H, CYP19A1, ATP1A1, IFNG, TRAM2, COL15A1, PSIP1, ORC4, ASB3, PPM1D, EI24, GPER1, NIT1, ZMIZ1, ADORA2A, CDC45, CRIM1, CDC42, SMIM19, ABCF1, VPS4B, FLAD1, SLC35A1, RHOH, SPR, WIPI1, RPS20, IKBKE, SLC1A2, SOD2, TNFRSF21, ADAM10, CENPH, DENND3, PRKAB1, TIGAR, AP1M2, ATF3, ADI1, ATP5PF, PAFAH1B1, TOMM34, CYP11A1, MYL1, STC1, KDM5D, MAN2B1, ZBTB35, DCP1B, HSPG2, RAB27A, IRF7, PPM1B, CS, TIMM9, RPS27L, GRHL2, MET, DHX15, PLS1, B4GALT5, RPP38, LEPROTL1, COL4A2, PSMD10, MYBL1, OXA1L, TNFAIP3, DAPK1, PAF1, BLCAP, CCNG1, WDR12, KNSTRN, NR1H3, NNT, KRT81, MAP2K4, PTGS2, TMEM126A, PPP1R13B, STAMBP, CD36, PSAT1, FGL2, CYP2W1, IKZF1, HADH, CEBPA, PRKCH, ENG, CD79A, CORO1A, GCLM, APTX, SCP2, SLC6A14, CENPF, RET, AQP9, TGFBR2, POR, GAP43, ATF5, ASB5, RSU1, AIFM1, NCAPD2, ARL1, ALDH7A1, NAT1, FERMT2, CCT5, LOXL1, PDGFB, SESN1, CENPW, UQCRFS1, CHAC1, SLC27A1, NOTCH2, KHDC4, GIMAP4, SMC1A, MDH1, COG4, ABHD6, CHMP2B, SKP1, ILK, RIPK3, INTS3, ENOPH1, BHLHE40, PAICS, GPR171, ETF1, ACADL, UBE2A, CARMIL1, MX1, SQOR, FCHO1, MSRA, DDX42, GGCX, SMAP1, DDX3Y, GSTP1, VDAC2, BLMH, NR4A2, TTR, NT5E, IFNGR1, SEMA5A, DMTN, TNNI1, KLHDC2, RAPGEF2, TNF, RBM12B, GUSB, CDC20, ALG8, ERO1B, FKBP5, RAP2C, NOTCH3, CLPX, ANXA2, LYZ, NSA2, TBC1D10C, UBE2J1, ABCF3, TFDP1, SYK, XPC, JAK2, RPS13, RAD9A, PI4KA, DNTTIP2, AMACR, RBX1, EXOSC4, EIF3K, TRPC7, RALB, MLLT11, CYP7A1, FGG, GJB2, ABCB1, HCK, SH3BP5, KAT6A, NFKB1, RELB, POP5, IGF2BP2, IL2RB, CCR2, FGF2, PLA2G4A, RPL22, KCTD9, FEN1, GATA2, TBXA2R, MRPS17, COL10A1, INHA, STXBP1, PAX8, GARRE1, PAIP1, FLNA, HMGCS1, PECR, RPS2, RPL11, NISCH, SHC1, SUV39H1, ADGRG3, FYB1, PDXP, CDH2, CCL4, CALR, BID, ATMIN, DAD1, EPHB2, RPS17, SLC11A2, MAPK9, ZDHHC16, MELK, STUB1, LCK, TLR1, PRSS23, CHEK1, TRAK2, IL10RA, PDS5A, ORC1, GLI2, SLC2A3, PRKACA, GRWD1, GNGT1, SPRED2, DECR1, APOA1, NLRC5, H2AX, ONECUT1, HAUS1, ID3, ST3GAL5, EIF4G1, UBA52, FDFT1, PHLDA3, AP3M1, PIK3C3, SEMA4B, MTF2, CYP3A4, PTGER4, ELOC, SNX13, YTHDF1, SNRPA, TIPIN, PXN, BBS10, IPO13, ABHD4, CSNK1A1, E2F1, GPR65, A2M, AMH, SELP, GDPD3, INHBA, POLR3B, MKNK1, HIKESHI, MAP1LC3A, FPGT, HBQ1, GNAI2, PHF5A, RRS1, IPO5, DUSP6, IL11, TLR4, KYAT3, MRE11, FSAF1, CXCL8, SSR1, POMC, RALA, PLOD3, MXRA5, PCM1, TTC17, HK1, LAMP3, ATG4C, NUDCD3, LAP3, EBP, ARSL, SRPX, FABP1, DNAJB1, PRKG1, SYPL1, DCN, PYCR1, HSPA5, RTN2, PAXIP1, ANGPTL2, C1D, PSMC3, COX8A, IL13, PCCB, FBXO11, CDK6, STK25, SACM1L, EIF3C, CPOX, ETNK1, CCNB1, SRGN, TALDO1, JAK1, YME1L1, MAPKAPK5, DPYS, NEUROD1, SATB1, TERT, PITPNA, LBR, ITPR2, CCN1, SNX6, TMEM50A, WNT7B, PARK7, GUCY1A1, BZW1, TSC22D3, PLP2, CCNB2, SLC35A5, CAPN1, GNS, SLC22A7, ADAT1, AR, CDCA7, ARID5B, CAT, GATA6, KIT, ACAT2, ARHGEF12, F13A1, SMAD5, CENPU, MYH11, TBC1D31, NGB, AKR1B10, TPI1, CALU, SCARA3, EGF, MAPK12, HSPA13, ITFG1, TLR7, SPP1, TIMM17B, CA9, USP7, HOXB13, JUNB, SRSF7, MRPL13, MRPS6, CIAO3, IGF1R, SLC25A6, G3BP2, UNC50, PRKAG2, HSD11B2, RPL17, CEP55, MPEG1, PSMD14, RHOA, DUSP11, PRKCA, HTR5A, SBSPON, MAL2, ARR3, CDC16, ERO1A, CDCA5, PIH1D1, SMAD4, SMNDC1, SULT1B1, SGCE, AKT1, CENPE, NQO1, ASTN2, KCNF1, DPP10, SLBP, POLE2, GPI, INS, ITK, ARPP19, E2F2, THEM4, TPM1, NSDHL, RAE1, MVP, ACP1, PGM1, STEEP1, PIGP, PNKP, ITGA1, GOLT1B, NHP2, USP22, SLC27A2, PPARG, EAPP, EGR1, RNH1, MTERF3, GPX2, ALDH3A2, DNAJB9, TM9SF3, RPN1, XRN2, NDC80, GADD45G, TOPBP1, DLGAP5, POLE3, NUP88, SUMF1, MYO10, ABCA6, PAPSS1, TAGLN, COG7, UQCRQ, CASP3, HS2ST1, PPP2R1A, ESR2, SPTLC2, OXSR1, TYROBP, PTPN1, BCL2L11, MT2A, ATIC, UQCRC1, ABCB10, PTGER1, HMGA2, PTEN, GGT5, SYTL1, MDH2, CSK, CA7, ACD, CCN4, VAT1, EPHA3, SLC71A1, ITGB5, EIF2S2, CFLAR, SLC1A3, LSM1, NPDC1, DCK, RBKS, NFATC4, PSMD4, DCUN1D4, SRSF9, LMOD1, ATF1, LIG1, XBP1, EPRS1, RPL32, RUVBL1, SCCPDH, IRX5, UBE2K, LRRC41, GRB14, ARFIP2, PSMB9, CXCL12, GPR18, HLA-DPA1, SMARCD2, NCK2, FSHB, C2CD2, GNB5, GBF1, FASN, VSX1, AURKA, CSRP1, TIPARP, PRAF2, PHKG2, ITGB2, WARS1, PDLIM1, HNF4A, SUZ12, NFKB2, RPS6KA1, SACK1D, MMP2, RPS25, CYCS, TWF2, SQSTM1, CHRNA4, HOXD10, LYPLA1, DAAM1, CXCR4, NR2F1, KDR, RACGAP1, ATP11B, PMVK, SLC7A5, ERBB3, RFC2, PPP2R5A, SPDEF, FAH, CASP9, PARP14, CCN2, CYP11B1, TMBIM6, UBE2G1, CYP24A1, TRAF6, IFIT1, PMM2, MAP2K5, CYP1B1, VAPB, COL5A1, REEP5, SAT1, GLUD1, PGR, MED1, PLRG1, SELENOW, FBXO7, CIAPIN1, FEZ2, NFYB, MED24, LSS, ADM, SPAG7, CXCL11, SLC25A27, RPS10-NUDT3, CREBBP, XRCC1, CMSS1, MBOAT7, NUDT9, MRPL58, ANXA5, PGLYRP1, TJP1, P2RY14, FST, EIF5, PRDX1, MAPT, PDE6G, ARHGEF9, ASCC3, EEF2K, PSMD12, PECAM1, RSL24D1, MSH2, KIF23, ETS1, SNAI2, BBC3, NOS1, CTNNAL1, ACOX1, ITPR1, PFKP, GPC1, NID2, CCNE2, SLC25A14, PPP2R3C, STAT5B, MIF, RARA, IGFBP6, JPT2, PRUNE1, FAT1, GNAL, SMAD3, ADGRL4, NDUFV2, CASP8, RGS2, UBE2T, MRPL3, CNN3, ACOT9, RAB11FIP2, DUSP14, DYRK3, KIFBP, WASHC4, PCOLCE, GRIN1, SLC10A1, RPIA, BTK, CTNND1, NENF, USO1, PPP1CB, C8orf44-SGK3, THRB, SLC17A6, PRDX3, UGDH, COQ5, GATA3, AP2M1, PARP2, PCDHAC2, MRPL14, SOCS3, SYTL2, CRTAP, GZMK, BIN2, VEGFD, DHX29, GNB1, PTPRF, SH2D1A, CDCA8, ELAVL1, EML3, TSKU, PTGS1, TOMM20, MCM3, PSMA1, TARBP1, NR2F6, ABCB11, CXCL2, NFIL3, CYP51A1, ACAT1, GTF2E2, FASLG, DPY30, NCOA3, TM7SF3, RAB21, BDNF, PLK3, PSMF1, PLSCR1, COL6A3, ALDH2, HSP90AB1, GREB1, MEX3B, CAST, CASK, SPTLC1, SNX11, DNMT3A, KCNJ18, AGL, MAST2, PSENEN, SCARB1, DAG1, SELENOS, P2RY13, RAC2, KIF18A, PTK2B, NDUFV3, COPA, GEMIN5, PRDX2, DUSP3, INPP1, AQP1, BTG2, PKIB, LHCGR, PRKACB, BANF1, SEC23A, LYN, APOC1, HIF1A, GALE, SRP72, KIF14, DNAJB14, AQP3, BDH1, RPL35, WDR3, ATP6AP1, PLXDC2, VEGFA, MRPL12, PAPOLA, RPL29, MCL1, ATRAID, IL13RA1, SLC10A2, MINDY1, ZFAND1, RRAGA, COL5A2, SLC35F2, PODXL, COMT, NEK2, PSEN1, AHCY, CLTC, EIF3E, KAT6B, HSD17B10, SERPINE1, VAMP2, PGAM1, EIF3D, YWHAZ, TRAP1, LPAR2, H2AZ2, INSL3, GTF2A2, FGF8, SRSF2, NUF2, PTPN12, JADE2, EPSTI1, BIRC5, FBXO21, GJA1, MYL12A, CHP1, PIP4K2B, NR1H4, DNM1, DNAJA3, CTTNBP2, GAD1, SLC2A2, FOS, MRPL36, GRN, KTN1, SUPV3L1, SESN2, THBS1, ABCG1, NT5DC2, IL20, CYP17A1, DLL4, PRR7, FIS1, SLC13A5, PLA2G15, CYC1, ATG12, CALM1, AOPEP, ADAM8, ATP5F1B, OSGIN1, GRK1, GFUS, EDN1, TSPAN3, METTL2A, HERPUD1, PGK1, ISOC1, POLR1C, CST1, CNOT4, TP53, MYCBP2, DEXI, USP14, PSMB6, LUM, CAB39, GADD45B, NOL11, MAPK1, HSPD1, LYSMD3, SLC7A7, DDIAS, SAA1, PRKAR1A, MACF1, IGFBP1, HSP90B1, SLC37A4, GRB10, BCAT2, TNFSF10, BLVRA, RAD54L, SMAD1, CCND1, EEF1G, COASY, PPCS, FAS, ABCG2, USP6NL, BRMS1L, RGR, EIF3A, ATP6V1F, LSM2, MCM4, DSG2, STK10, CCNF, PAX6, ARHGAP15, TUBG1, BZW2, TPD52L2, RNMT, EPS8L3, KCNK4, EED, RPL7A, CALM3, STX4, GRIN2D, ORMDL2, POLR2K, IARS2, ACBD3, MS4A4A, MSI2, RFX5, STOML2, CLK2, ETV1, SLK, C1QC, PSMC1, KCNK17, JUN, NCF2, SRC, MRPS2, FHL2, CRP, CD74, MYCBP, PIN1, RPS3, NR1D1, CEMIP2, TNFSF12, PLIN1, BLOC1S2, CPSF4, SPC25, SLCO2B1, HADHA, STAT3, PRKX, CRK, PPA1, METRN, CERT1, ISG15, SOD3, SNRPN, IFNAR1, DRAP1, RPL27, RASA1, RRM2B, GDPD5, BTN3A3, IQGAP1, MTHFD2, MALT1, RPA3, NPC1, DSC3, NANOG, SRM, UHRF1, CYP26B1, AASDHPPT, CDH1, PSMB10, PSEN2, HOMER2, CDC6, HMMR, PAK1, H2AC6, KLHL24, ACMSD, HOXA5, TICAM1, MYBL2, RHO, HDAC6, GPATCH8, TK1, ADO, TBPL1, KAT2B, CSRNP1, PLEKHA7, INSIG1, PXMP2, SCOC, CHEK2, IGFBP3, ARHGAP1, MAP4K4, KIF15, TLCD3A, ITGB1BP1, EMP1, ARPC3, MCOLN1, DEK, BCL2L13, VRK1, PCNA, NAMPT, HAVCR1, THAP11, DEPDC1, RAB25, IL10, PPP1CC, CRKL, CGN, TSHB, GADD45A, TGFB1, CLU, LDHA, ZW10, PTPRK, PAK4, CYP39A1, CLSTN1, GNA11, PIGB, COX6B1, TCTN1, NOP58, HEXB, PSMA4, PLAU, ARNT2, RHEB, RRP1B, ELAC2, PGRMC1, NUP133, ADGRE5, GGH, BMP6, COL16A1, KHDRBS3, TSEN2, BRIP1, LYAR, MTMR2, CIRBP, AKAP8L, RXYLT1, SRXN1, MYL4, VCAM1, NFKBIZ, IDI1, PLIN2, UGT1A1, LEF1, ZNF367, RPLP0, LDLR, ANP32E, LAMA3, LYRM1, TBP, GRIN2C, CHN1, CAMK2B, ECH1, TCF19, PROS1, TMEM167A, FAM20B, TOR1A, SOCS2, CASP2, PDIA5, STX1A, NCAPG, PDIA6, GOT1, EGR3, AGXT2, PBK, POLR2E, ADSL, AMDHD2, EXT1, RPL7L1, STIL, SLC6A8, BAD, ELOVL6, CHAT, IGF1, C1QB, NVL, PIK3C2B, PSME1, RBP3, LAMP1, TMED7, ADCY1, COPZ1, SSBP2, PIK3C2A, ATP1B1, ZEB2, EPS15, SOX2, WASHC5, MPC2, IARS1, AMER1, GFPT1, TNFSF13B, KIF2C, CDC7, VDAC1, CKS1B, IL1R1, GDF7, TOMM70, IFI30, PHGDH, HBA2, ZP3, TRIM2, SERPINE2, ME1, ATP6V1B2, STXBP2, KLHL21, NTRK1, APBB2, SHCBP1, IGFBP7, NDUFA1, PPIA, DUSP4, IER2, HEATR1, HPRT1, P4HB, MASP2, PPIL1, CDKN3, SYNGR3, GCNT3, TMED2, P4HA2, LPGAT1, PRKCD, DNAJB2, FOSB, DUSP22, FGR, RRP8, DAXX, C1QBP, SULT1A1, NCKAP1L, UBR7, ARF4, SPCS2, TBX2, DYNLL1, MRPL37, PCLAF, TCEA2, HLA-A, AHRR, CDK5R1, PSME3, KARS1, CYTIP, ATP6V1D, PARP1, B3GALT6, GABPB1, KCNG1, GCLC, LMNB1, SMARCA4, CASP1, RPS7, B4GALT2, TH, SRD5A1, MAP3K4, PFN1, LAMC2, RPS18, ZNF318, TMEM65, CEL, HECTD2, PSMB3, CGRRF1, EBNA1BP2, SEC11A, NR4A3, TPX2, C1QA, C2CD2L, P2RY10, ECI1

Column: Supp_Data3.xlsx-Manually_Added-Unnamed_1
Caption: the transcriptional activity of the chosen gene. This process was performed for 17 genes (**Supplementary Data S3**)  Supplemental data
Genes (16): GIMAP4, HLA-B, HLA-A, YWHAZ, PRSS2, COXFA4, TOR1A, ADGRE5, CDA, TIGAR, IFNG, IL11, HBQ1, FKBP1A, CXCL8, CALM3

Column: Supp_Data3.xlsx-No_Orthologs-Unnamed_1
Caption: the transcriptional activity of the chosen gene. This process was performed for 17 genes (**Supplementary Data S3**)  Supplemental data
Genes (382): HLA-F, CHST13, NDUFA13, SCGB1D2, PLAGL1, CD86, HLA-DRB4, MS4A6A, AIF1, GRB7, SPANXB1, TMC7, MT3, LPIN3, CD80, TRIM22, TARP, NR1H2, GIN1, OLR1, LIMS4, SEMG2, IL18RAP, ASS1, PLA2G2F, HLA-DMB, TCFL5, IL12RB1, OSCAR, FOLH1, UGT1A9, DEFA4, S100A13, SCAND1, EXTL1, ATF6B, ADCY4, SLFN12, HLA-DRB1, CXCL1, TNFRSF17, CYP2C18, AKR1C3, MT1HL1, MZB1, ARHGAP9, ZNF555, IFNA13, ZNF274, CYP2B6, KLRC4-KLRK1, DSG3, IL36G, RNASE4, ICAM1, GAGE12C, GTF2H2C_2, KLK2, FCMR, CCL2, UBE2L6, CCL22, CR1L, SCNN1G, EPB41L2, MT1E, CD14, IFITM2, LILRB3, MMP1, IER3, TERF2IP, NOL3, TCL1A, ZNF114, SGO2, CD2, LAPTM5, IL18R1, GNRHR, HLA-E, RGL4, SAMD9L, CD3E, LY96, MCUR1, HEBP1, MS4A1, TSLP, TRAF3IP2, SNRPB, LAT, CENPA, SLC51B, AKAP8, APOBEC3G, DPPA5, EXOG, AHSP, RBM6, CD55, CCP110, BTN3A2, TBC1D9B, XCL1, SLC30A3, PF4, MUC2, MAGEA3, LST1, H2AC20, NAIP, SFN, JAML, SDC1, AMZ2, H2AC8, NR1I3, S100A8, CCL24, TFF1, CD163, GAGE12J, CYP2E1, PVR, HK3, GIMAP6, DTX3L, CT45A5, RPL39L, UBASH3A, SCRN1, ARHGAP8, CARD16, BMF, SERTAD1, ZWINT, IL18, SCGB2A1, EPB42, CLEC7A, BAK1, FCRLA, CHMP4A, ZNF420, SULT1A2, AKR1C2, H3C3, RAB6D, FCGR2B, CYP11B2, SNCA, ICAM3, CRISP3, RETN, AGR3, C5AR1, FAM174A, COX6C, ANXA8L1, AOAH, EREG, TUBB3, ELOVL3, AREG, ZNF260, GAGE5, ZNF586, PCDHA5, MT1M, TIMP3, COL3A1, DDX60, FCGR3B, TPSB2, TREM1, CPA3, MT1G, MT1H, HJURP, MBD4, PRSS3, ELANE, CD37, ZNF587, BEX3, NEFH, CD58, TCF4, AEN, CDH3, CD34, HDGFL3, TIMP1, CD52, LTF, ORM1, HOXD8, GSDMB, KLRC2, SPANXA2, BOLA2, ZNF589, MUC3A, MMP3, HLA-G, ANXA8, TXNRD1, GAGE2D, IKBIP, FCGR3A, GMFG, PGA4, SLCO1B3, CYP2D6, TNFRSF10B, TRAPPC6A, PROCR, OAS1, CARD8, SELL, HSPA2, ORM2, S100A9, TCEAL9, MOK, ZNF682, MT1X, TRAT1, GPR87, NSG1, HSD17B11, SLC15A3, PSRC1, AFP, CLK1, ANKRD26, SLC27A3, CLEC4A, RNASE3, GNLY, KRT7, SHB, PLA2G2A, HPR, ST6GALNAC2, FUT4, SPAG4, ZC3H12D, PANK3, SPAG5, TLE1, HLA-DMA, GAGE12G, S100A12, HMGCS2, MNDA, POLD4, GIMAP1-GIMAP5, ARRDC4, SLCO1B1, AMHR2, TST, PTPRCAP, GIMAP8, MCEMP1, KIF18B, UTP14A, IL1A, SULT2A1, REG1A, GDF15, PEG3, EFCAB14, DBNDD2, MAMLD1, SCGB2A2, POC1B-GALNT4, CPSF4L, DOCK2, EVI2B, TMEM109, DEFA6, FBXL12, ALB, CNPY3-GNMT, PLGLB2, CCDC86, FCRL3, HLA-DQB1, LAMB3, LCN2, NKG7, BAAT, IGLL5, CCDC80, SEPTIN1, ANXA7, H3C2, NUP62, MS4A7, KLK11, PNP, MPO, CA1, MUC1, VSIG4, LCE1E, NNMT, NOS3, CCL11, PRKAB2, DCTN6, CCR1, HCAR2, BCL2A1, PMAIP1, CAMP, GEN1, CMTM2, DEFA1B, CD48, MAGEA2B, MT1F, H2AC18, CD19, ANKRD30A, KDM3A, CXCL3, ANKRD36B, CCL8, PPBP, BCL2L2, AMIGO2, CD69, FBN1, PEG10, DEFB118, IFITM1, PRSS8, CDCA3, IFITM3, STEAP1, MEFV, MORF4L2, IFNB1, IGFBP4, PLGLB1, CXCL9, RCSD1, POU5F1, LILRB2, IL36B, BRCA1, PRAM1, C1orf162, PSMA7, HLA-C, UBQLN2, CD320, HLA-DRB3, ZFP36, RNASE6, ZSCAN25, PRTN3, POMZP3, KLRC1, CCL5, PSAPL1, CD3D, FASTKD5, PADI4, MUC20, TCEAL4, PRAC1, SIRPG, IGSF6, SPRR1B, CYP2C8, FUT1, MAPK1IP1L, ZNF547
